Paper: PMC7591483
Source: Rummagene, which extracts columns of genes from supplementary tables. Genes are given as human symbols even where the study used another organism, and not in the table's order.

Column: 41598_2020_Article_74996.nxml--Gene
Caption: gene for CD45+ immune cells, we used the PTPRC gene as described in other studies2**1**  Correlation coefficients (r values) for the level of gene expression of immune cell markers and enumerated immune cell subtypes identified by IHCrPTPRCCD3DCD8ACD4CD19MS4A1FCGR3ADUSP4FOXP3PDCD1LAG3CD274PDCD1LG2
Genes (13): CD19 CD274 CD3D CD4 CD8A DUSP4 FCGR3A FOXP3 LAG3 MS4A1 PDCD1 PDCD1LG2 PTPRC
